Paper: PMC5378933
Gene lists read by software from the paper's tables and supplementary files (Rummagene). Names were converted to human gene symbols, whatever the organism studied; row order is not kept.

Column: onc2016348x7.docx-1-Supplementary_Table_S2_Assays_used_for_gene_expression_in_RT-qPCR_experiments
Caption: Click here for additional data file
Genes (17): CDH1, CDH2, EGFR, GAPDH, GLI1, GLI2, MITF, MMP14, MMP2, MMP9, PTCH1, SHH, SMAD2, SMAD3, SMAD4, SMO, SUFU
